Paper: PMC8194236
Gene lists read by software from the paper's tables and supplementary files (Rummagene). Names were converted to human gene symbols, whatever the organism studied; row order is not kept.

Column: 13287_2021_2422_MOESM1_ESM.xls-Sheet1-Table_S1_Sequence_of_used_qPCR_primers
Caption: RNA was extracted using TRIzol reagent (Molecular Research Center, Cincinnati, OH, USA; cat. no. TR**1**)  Additional file 1
Genes (16): AGER AQP5 FOXA2 FOXJ1 GAPDH LAMP3 MUC5AC NKX2-1 PDPN POU5F1 SCGB1A1 SFTPB SFTPC SOX17 SOX2 SOX9
